Source: Rummagene, which extracts columns of genes from supplementary tables. Genes are given as human symbols even where the study used another organism, and not in the table's order.

Genes (53): ADAMTS7, ASPN, CEMIP, CLASP2, COL5A2, COLQ, CTSK, DHX35, ECM2, ETV3, EYA1, FUZ, GALNT5, GAN, GEMIN8, IGFN1, JARID2, KDM1A, LRP6, LRRC17, MPDZ, MTHFD1, OMD, PCDH18, PCDHGA5, PCDHGA7, PCDHGB1, PCDHGB2, PCDHGB6, PKLR, PYGO1, RAB28, RASGRF2, RELN, RNF20, RP9, SCUBE3, SDAD1, SLITRK6, SMAD9, TAX1BP1, TEK, TP53BP2, WDHD1, ZNF112, ZNF233, ZNF384, ZNF419, ZNF423, ZNF532, ZNF616, ZNF813, ZNF845
Column: Table_2.xlsx-diffLab-Gene
Caption: Click here for additional data file

Paper: PMC8770828
